Paper: PMC7804324
Source: Rummagene, which extracts columns of genes from supplementary tables. Genes are given as human symbols even where the study used another organism, and not in the table's order.

Column: 41598_2020_Article_80096.nxml--Target_gene
Caption: qRT-PCR expression. mRNA expression of (A) BGLAP, (B) TGF-β, (C) MMP**1**  List of primer sequences used in this studyForwardGAPDHACTBB2MEIF4bRPH3aBGLAPTGF-β1MMP1BMP2
Genes (6): GAPDH B2M BGLAP BMP2 ACTB MMP1
